Paper: PMC12189951
Source: Rummagene, which extracts columns of genes from supplementary tables. Genes are given as human symbols even where the study used another organism, and not in the table's order.

Column: sciadv.adv1988_sm.pdf-63-Gene
Genes (6): FOXO1, MMP10, PLA2G2A, SCARA5, DIO2, IL15
